Paper: PMC4516306
Gene lists read by software from the paper's tables and supplementary files (Rummagene). Names were converted to human gene symbols, whatever the organism studied; row order is not kept.

Column: pone.0134119.s007.xlsx-Sheet1-Gene_symbol_1
Caption: and related to Refseq genes were selected for further verification by conventional (h)MeDIP-qPCR assays (**S7 Table**)  The DMRs /DHMRs that had the top methylation/hydroxymethylation differences between the two groups and related to Refseq genes.(XLSX)  Click here for additional data file
Genes (49): ACVR2A, ADPGK, ATP6V0A1, BMP3, CBX8, CD38, CDH4, CHL1, CITED4, CLIC6, CNTLN, CXCL12, DECR1, DOC2B, DRC8, FGF19, GALNT17, GBX2, GDA, GFRA4, HMX2, HOXC8, IRF4, KLHL24, KSR2, MDGA2, NPBWR1, NRSN1, OLIG3, PLPPR5, PNMA1, POLR3C, PRDM14, PTCHD4, PTGER2, PYDC1, RNF115, RNLS, SLC12A8, SYNGR3, SYT10, TAFA5, TBXT, TCHH, TM9SF4, TNK1, WT1, ZFHX4, ZNF471
